Paper: PMC12234718
Gene lists read by software from the paper's tables and supplementary files (Rummagene). Names were converted to human gene symbols, whatever the organism studied; row order is not kept.

Column: 41698_2025_1002_MOESM4_ESM.xlsx-MR_TFs_3vs10_ENR_over_LTR-Supplementary_Data_3
Genes (100): AHR, AR, ARNT, ATF2, ATF3, BATF, BMP2, CUX1, DACH1, DLX5, E2F1, E2F4, E2F6, EBF1, EGR1, ELK3, EPAS1, ESR1, ESR2, ESRRA, ETS2, EZH2, FLI1, FOS, FOXA1, FOXC1, FOXC2, FOXM1, FOXO3, FOXP3, GABPA, GATA2, GATA3, GATA4, GLI1, GLI2, HIF1A, ID1, ID2, IRF1, IRF3, IRF4, IRF5, IRF6, JUN, JUNB, KLF2, LEF1, MAF, MEF2C, MEIS2, MSC, MXI1, MYBL2, NANOG, NRF1, PAWR, PAX5, PAX8, PBX1, POU2F1, POU2F2, POU3F2, PPARA, PPARG, RAD21, REL, RELA, RELB, RUNX1, RUNX2, RUNX3, SIX5, SMAD1, SMAD2, SMAD3, SMAD4, SMARCB1, SNAI2, SOX9, SP1, SP2, SP3, SPI1, STAT1, STAT3, STAT5A, STAT6, SUZ12, TBX2, TBX5, TCF4, TFAP2A, TWIST1, USF2, VDR, YY1, ZBTB17, ZEB1, ZNF263

Column: 41698_2025_1002_MOESM4_ESM.xlsx-MR_TFs_3vs10_ENR_over_LTR-Unnamed_7
Genes (19): AKT1, AURKA, AURKB, CAMK2A, CDK1, CDK2, CHEK1, CSNK1D, DYRK1A, GSK3B, MARK2, PLK1, PRKCB, PRKCD, PRKCE, PRKCQ, PRKD1, RPS6KA3, STK11

Column: 41698_2025_1002_MOESM5_ESM.xlsx-Sheet1-Supplementary_Data_4
Genes (143): ABCC6, ABCC9, ADAM12, ADAMTS12, ADAMTS2, AHNAK2, AHR, ANKRD36C, ANLN, ARHGEF39, ASPM, ASPN, ATP6V1C2, AURKA, AURKB, AXIN2, C1orf74, C3orf80, C5, CALCRL, CCDC88A, CCNE2, CDC20, CDH17, CDK1, CENPF, CHRNA5, CLCN2, CLIP3, CLSPN, COL10A1, COL3A1, COL6A3, COL8A1, CORIN, CTHRC1, CTSV, DEPDC1B, DKK2, DLGAP5, DOCK10, EDNRA, EGFLAM, EMCN, ESCO2, ETS2, FABP4, FAM180A, FAP, FAR2, FBLN1, FBN1, FERMT2, FGF7, FNDC1, GAL, GAS2L3, GBP1, GJA1, GJB2, GNG11, GPR137C, GPR35, GPR4, GPX8, GRB14, HAUS4, HECW2, HEPH, HMCN1, HNF1A, HSPA2, HTRA1, IL7, JAM3, KIF18A, LAMA1, LAMB1, LDHB, LOXL2, LRRC4, LYVE1, MAP7D3, MATN3, MFAP5, MICAL2, MMP11, MT-ND1, MT-ND2, MT-ND3, MT-ND4L, MTFR2, MX2, MYBL1, NCAPG, NPIPB6, NR2C1, NTRK2, OGN, PALD1, PCDH17, PCDHA11, PCDHA5, PCDHA6, PCDHAC1, PCSK5, PDK4, PLCH1, PNP, POC1B, POP1, POSTN, PPIF, PRG4, PRR11, PRRX1, RAB31, RBMS3, RPP25, SFRP2, SLC6A15, SLC6A16, SLFN11, SMAGP, SMC4, STAG3, SULF1, TFPI, TFRC, TICRR, TMED6, TMEM39B, TMPO, TNNT1, TRAF3IP3, TRIM59, TUBB3, UBE2C, VCAN, VSIG10L, ZNF114, ZNF589, ZNF695

Column: 41698_2025_1002_MOESM5_ESM.xlsx-Sheet1-Unnamed_1
Genes (163): ABAT, ABCA12, ABHD17C, ACKR2, AGR2, ALDH3B2, ANXA3, ARHGEF38, ARNT2, ARPC4-TTLL3, ARSA, ARX, B3GALNT1, B3GAT3, BANK1, BNIP3, BRMS1, CACNA1D, CACNA2D2, CAMK2B, CASKIN1, CBFA2T2, CBR4, CBX7, CCT6B, CIMAP3, CLCN3, CLDN8, CLUL1, CNKSR1, COLEC11, CORO1B, CRYL1, CRYM, CSMD1, CYP2D6, CYP39A1, DAPL1, DCAKD, DDC, DENND6B, DNASE2B, EGF, EML5, ENPP4, ENPP5, ESD, F3, FAAH, FAM107A, FBXL15, FGF12, FHIT, FOXQ1, GALNT7, GCAT, GP2, GPRIN2, GRHL3, GRIK1, GRPR, H3C6, HEPACAM2, HLA-DRB5, INHBB, KBTBD7, KCNC2, KCNK3, KHDRBS3, KLK3, KRT14, LAMC2, LSAMP, LUZP2, LYPD3, MACROD1, MAN1C1, MAP6, MMP10, MMP26, MS4A8, MYRIP, MYT1, NPY4R, NWD1, OR51E1, OR51F1, OR51F2, OR51G1, OR51S1, OR51T1, OR52R1, OSBP2, PABPC1L2B, PAFAH2, PAK6, PAOX, PDE11A, PEX10, PHF21B, PIGV, PLA2G2A, PLA2G7, PLEKHB1, PLEKHJ1, POLR2F, PPIL3, PPM1K, PPP2R2C, PPP3CA, PRDX5, PRKD1, PRSS8, PRUNE2, PSD4, PTMS, PTPRN2, R3HDM4, RAB27B, RALGAPA2, RANGRF, RAP1GAP, RCBTB1, REXO2, RHCE, RNF144A, RNF144B, SDK1, SDK2, SEC11C, SEC22C, SEZ6L2, SGSM3, SLC26A2, SLC52A3, SMCO3, SORBS2, SORL1, SPOCK1, SRGAP3, ST6GALNAC5, STEAP1, SV2C, SYCP2L, TCEA3, TCEAL1, TCEAL3, TGM3, THSD7A, TMCO4, TMEM134, TMEM17, TMEM259, TMEM45B, TMSB4Y, TRIM68, USP43, VMA22, VSTM2L, WASF3, WNT7B, ZFPL1, ZNF396

Column: 41698_2025_1002_MOESM8_ESM.xlsx-Sheet1-Supplementary_Data_7
Genes (5): ACTB, ASPM, CDC20, DLGAP5, KIF18A
